Paper: PMC9776802
Source: Rummagene, which extracts columns of genes from supplementary tables. Genes are given as human symbols even where the study used another organism, and not in the table's order.

Column: cells-11-04007.nxml--Inflammatory_Marker
Caption: = 0.286, p = 0.038, and IRF5 (r = 0.288, p = 0.043) expression (**Table 4**)  Spearman’s correlation analysis of adipose gene expression of SRA1 with TLRs, their signaling mediators, and IRFs in individuals with/without T2D(N = 55)Adipose MarkerTLR2TLR3TLR4TLR7TLR8TLR9TLR10NF-κBMyD88IRAK1TRAF6IRF3IRF4IRF5
Genes (13): IRAK1, IRF3, IRF4, IRF5, SRA1, TLR10, TLR2, TLR3, TLR4, TLR7, TLR8, TLR9, TRAF6

Column: cells-11-04007.nxml--All_participants_N_108; cells-11-04007.nxml--Obesity_Level; cells-11-04007.nxml--Diabetes_Status
Genes (12): IRAK1, IRF3, IRF4, IRF5, TLR10, TLR2, TLR3, TLR4, TLR7, TLR8, TLR9, TRAF6
